Gene lists read by software from the paper's tables and supplementary files (Rummagene). Names were converted to human gene symbols, whatever the organism studied; row order is not kept.

Genes (14): ACTN4, AGT, AGTR1, AGTR2, AHI1, ALG13, ANKS3, ANKS6, ANLN, APOL1, ARL13B, BMP2, BMP4, COQ8B
Column: 10157_2025_2629_MOESM3_ESM.docx-0-ACE

Genes (14): CC2D2A, CD2AP, CDC5L, CEP164, CEP290, CEP41, CEP83, CHD1L, CHD4, CHRM3, CITED1, COQ6, CSPP1, CTDNEP1
Column: 10157_2025_2629_MOESM3_ESM.docx-0-BMP7

Genes (14): CXCR4, DCDC2, DSTYK, EP300, EYA1, FAT3, FAT4, FGF2, FGF20, FGF9, FOXD1, FRAS1, FREM1, FREM2
Column: 10157_2025_2629_MOESM3_ESM.docx-0-CXCL12

Genes (13): FZD8, GATA3, GDNF, GLIS2, GREM1, GRIP1, HNF1B, HOXA13, HOXD11, IFT172, IFT81, INPP5E, INVS
Column: 10157_2025_2629_MOESM3_ESM.docx-0-FZD4

Genes (14): ANOS1, ITGA8, KIAA0586, LAMB2, LMNA, LMX1B, MDM2, MKKS, MUC1, MYO1E, NEK8, NPHP1, NPHP3, NPHP4
Column: 10157_2025_2629_MOESM3_ESM.docx-0-IQCB1

Genes (13): NUP107, NUP133, OFD1, OSR1, PAX2, PAX8, PDE6D, PKD1, PKD2, PKHD1, PLCE1, PODXL, REN
Column: 10157_2025_2629_MOESM3_ESM.docx-0-NPHS2

Genes (13): ROBO2, ROR1, ROR2, SALL1, SDCCAG8, SIX1, SIX2, SIX5, SLIT2, SOX17, SPRY1, SRGAP1, TBX1
Column: 10157_2025_2629_MOESM3_ESM.docx-0-RET

Genes (14): TMEM138, TMEM231, TMEM237, TMEM67, TNXB, TP53, TRAP1, TRPC6, TTC21B, UMOD, UPK3A, VANGL2, WDR19, WNT11
Column: 10157_2025_2629_MOESM3_ESM.docx-0-TBX18

Genes (7): WNT5A, WNT7A, WNT7B, WNT9B, WT1, ZEB2, ZNF423
Column: 10157_2025_2629_MOESM3_ESM.docx-0-WNT4

Genes (14): ACTN4, AGT, AGTR1, AGTR2, AHI1, ALG13, ALMS1, ANKS3, ANKS6, ANLN, APOL1, ARL13B, ARL6, COQ8B
Column: 10157_2025_2629_MOESM3_ESM.docx-1-ACE

Genes (14): B9D2, BBIP1, BBS1, BBS10, BBS12, BBS2, BBS4, BBS5, BBS7, BMP2, BMP4, BMP7, CC2D2A, CPLANE1
Column: 10157_2025_2629_MOESM3_ESM.docx-1-B9D1

Genes (14): CDC5L, CENPF, CEP104, CEP120, CEP164, CEP290, CEP41, CEP83, CHD1L, CHD4, CHRM3, CITED1, COQ6, CSPP1
Column: 10157_2025_2629_MOESM3_ESM.docx-1-CD2AP

Genes (14): CXCL12, CXCR4, DCDC2, DDX59, DSTYK, DYNC2H1, EP300, EYA1, FAT3, FAT4, FGF2, FGF20, FGF9, FGFR2
Column: 10157_2025_2629_MOESM3_ESM.docx-1-CTDNEP1

Genes (14): FRAS1, FREM1, FREM2, FZD4, FZD8, GANAB, GATA3, GDNF, GLIS2, GREM1, GRIP1, HNF1B, HOXA13, HOXD11
Column: 10157_2025_2629_MOESM3_ESM.docx-1-FOXD1

Genes (14): ANOS1, IFT122, IFT140, IFT172, IFT27, IFT43, IFT81, INPP5E, INVS, IQCB1, ITGA8, KIAA0586, KIF14, LAMB2
Column: 10157_2025_2629_MOESM3_ESM.docx-1-IFN2

Genes (14): LMX1B, LZTFL1, MDM2, MKKS, MKS1, MUC1, MYO1E, NEK1, NEK8, NODAL, NPHP1, NPHP3, NPHP4, NPHS2
Column: 10157_2025_2629_MOESM3_ESM.docx-1-LMNA

Genes (13): BBS9, NUP133, OFD1, OSR1, PAX2, PAX8, PDE6D, PKD1, PKD2, PKHD1, PLCE1, PODXL, REN
Column: 10157_2025_2629_MOESM3_ESM.docx-1-NUP107

Genes (13): ROBO2, ROR1, ROR2, SALL1, SDCCAG8, SIX1, SIX2, SIX5, SLIT2, SOX17, SPRY1, SRGAP1, TBC1D1
Column: 10157_2025_2629_MOESM3_ESM.docx-1-RET

Genes (14): IFT54, TBX18, TCTN2, TCTN3, TMEM138, TMEM216, TMEM231, TMEM237, TMEM67, TNXB, TP53, TRAP1, TRIM32, TRPC6
Column: 10157_2025_2629_MOESM3_ESM.docx-1-TBX1

Genes (14): DYNC2I1, DYNC2I2, TSC2, TTC21B, TTC8, UMOD, UPK3A, VANGL2, WDPCP, WDR19, WDR35, WNT4, WNT5A, WNT7A
Column: 10157_2025_2629_MOESM3_ESM.docx-1-TSC1

Genes (6): WNT11, WNT9B, WT1, XPNPEP3, ZEB2, ZNF423
Column: 10157_2025_2629_MOESM3_ESM.docx-1-WNT7B

Genes (14): AGT, AGTR1, AGTR2, AHI1, ALG9, ALMS1, ANKS3, ANKS6, ARL13B, ARL6, ATXN10, B9D1, B9D2, BBIP1
Column: 10157_2025_2629_MOESM3_ESM.docx-2-ACE; 10157_2025_2629_MOESM3_ESM.docx-3-ACE

Genes (14): BBS10, BBS12, BBS2, BBS4, BBS5, BBS7, C2CD3, CC2D2A, CCDC28B, CDC5L, CENPF, CEP19, CFAP410, CPLANE1
Column: 10157_2025_2629_MOESM3_ESM.docx-2-BBS1; 10157_2025_2629_MOESM3_ESM.docx-3-BBS1

Genes (14): CEP104, CEP120, CEP164, CEP290, CEP83, CHD1L, CHD4, CHRM3, CITED1, CSPP1, CTDNEP1, DCDC2, DDX59, DSTYK
Column: 10157_2025_2629_MOESM3_ESM.docx-2-CEP41; 10157_2025_2629_MOESM3_ESM.docx-3-CEP41

Genes (14): DZIP1L, EP300, EVC, EVC2, EXOC4, EXOC8, EYA1, FAN1, FGF20, FGF9, FGFR2, FRAS1, FREM1, FREM2
Column: 10157_2025_2629_MOESM3_ESM.docx-2-DYNC2H1; 10157_2025_2629_MOESM3_ESM.docx-3-DYNC2H1

Genes (13): ARHGAP35, CILK1, GATA3, GDNF, GLIS2, GLIS3, GRIP1, HNF1B, HOXA13, HPRT1, HYLS1, IFT27, IFT43
Column: 10157_2025_2629_MOESM3_ESM.docx-2-GANAB; 10157_2025_2629_MOESM3_ESM.docx-3-GANAB

Genes (14): ANOS1, IFT122, IFT140, IFT172, IFT81, INPP5E, INVS, IQCB1, ITGA8, JAG1, KIAA0586, KIF14, KIF7, LIFR
Column: 10157_2025_2629_MOESM3_ESM.docx-2-IFT80; 10157_2025_2629_MOESM3_ESM.docx-3-IFT80

Genes (14): LMX1B, LZTFL1, MKKS, MKS1, MUC1, NEK1, NEK8, NPHP1, NPHP3, NPHP4, OFD1, PAX2, PAX8, PBX1
Column: 10157_2025_2629_MOESM3_ESM.docx-2-LMNA; 10157_2025_2629_MOESM3_ESM.docx-3-LMNA

Genes (13): BBS9, PIBF1, PKD1, PKD2, PKHD1, REN, RET, ROBO2, SALL1, SARS2, SCLT1, SDCCAG8, SEC61A1
Column: 10157_2025_2629_MOESM3_ESM.docx-2-PDE6D; 10157_2025_2629_MOESM3_ESM.docx-3-PDE6D

Genes (14): SIX2, SIX5, SLIT2, SOX17, SPRY1, SRGAP1, TBC1D1, TBC1D32, TBX1, TBX18, TCTN1, TCTN2, TCTN3, TMEM67
Column: 10157_2025_2629_MOESM3_ESM.docx-2-SIX1; 10157_2025_2629_MOESM3_ESM.docx-3-SIX1

Genes (14): IFT54, TMEM138, TMEM216, TMEM231, TMEM237, TNXB, TRIM32, TSC1, TSC2, TTBK2, TTC21B, TTC8, UMOD, VANGL2
Column: 10157_2025_2629_MOESM3_ESM.docx-2-TMEM107; 10157_2025_2629_MOESM3_ESM.docx-3-TMEM107

Genes (8): DYNC2I1, DYNC2I2, WDR19, WDR35, WNT4, WT1, XPNPEP3, ZNF423
Column: 10157_2025_2629_MOESM3_ESM.docx-2-WDPCP; 10157_2025_2629_MOESM3_ESM.docx-3-WDPCP

Genes (17): ACTG2, AGT, AGTR1, AGTR2, AHI1, ALG8, ALG9, ALMS1, ANKS6, ARL13B, ARL3, ARL6, ARMC9, ATXN10, B9D1, B9D2, BBIP1
Column: 10157_2025_2629_MOESM3_ESM.docx-4-ACE

Genes (17): BBS10, BBS12, BBS2, BBS4, BBS5, BBS7, BBS9, BICC1, C2CD3, CC2D2A, CCDC28B, CDC5L, CDKN1C, CENPF, CEP41, CFAP418, CPLANE1
Column: 10157_2025_2629_MOESM3_ESM.docx-4-BBS1

Genes (17): CEP104, CEP120, CEP164, CEP290, CHD1L, CHD4, CHD7, CHRM3, CITED1, CRB2, CSPP1, DCDC2, DDX59, DNAJB11, DSTYK, DYNC2H1, DZIP1L
Column: 10157_2025_2629_MOESM3_ESM.docx-4-CEP83

Genes (17): EVC, EVC2, EXOC4, EXOC8, EYA1, FAN1, FGF20, FGFR1, FGFR2, FRAS1, FREM1, FREM2, GANAB, GATA3, GDF11, GDNF, GEN1
Column: 10157_2025_2629_MOESM3_ESM.docx-4-EP300

Genes (17): GLIS2, GLIS3, GPC3, GREB1L, GREM1, GRIP1, HNF1B, HOXA13, HPRT1, HPSE2, HYLS1, IFT27, IFT43, IFT52, IFT57, IFT74, INF2
Column: 10157_2025_2629_MOESM3_ESM.docx-4-GFRA1

Genes (17): ANOS1, IFT122, IFT140, IFT172, IFT81, INPP5E, INTU, INVS, IQCB1, ITGA8, JAG1, KATNIP, KIAA0586, KIAA0753, KIF14, KIF7, LMX1B
Column: 10157_2025_2629_MOESM3_ESM.docx-4-IFT80

Genes (17): LRP5, LZTFL1, MAPKBP1, MKKS, MKS1, MUC1, NEK1, NEK8, NOTCH2, NPHP1, NPHP3, NPHP4, OFD1, PAX2, PAX8, PBX1, PDE6D
Column: 10157_2025_2629_MOESM3_ESM.docx-4-LRIG2

Genes (17): PKD1, PKD2, PKHD1, REN, RET, ROBO2, RPGRIP1L, SALL1, SARS2, SCLT1, SDCCAG8, SEC61A1, SIX1, SIX2, SIX5, SLIT2, SOX9
Column: 10157_2025_2629_MOESM3_ESM.docx-4-PIBF1

Genes (17): DYNLT2B, SOX17, SPRY1, SRGAP1, SUFU, TBC1D32, TBX1, TBX18, TCTN1, TCTN2, TCTN3, TMEM107, TMEM138, TMEM216, TMEM231, TMEM237, TMEM67
Column: 10157_2025_2629_MOESM3_ESM.docx-4-SOX11

Genes (18): DYNC2I1, DYNC2I2, IFT54, TRIM32, TSC1, TSC2, TTC21B, TTC8, UMOD, UPK3A, VANGL2, WDPCP, WDR19, WDR35, WNT4, WT1, XPNPEP3, ZNF423
Column: 10157_2025_2629_MOESM3_ESM.docx-4-TNXB

Genes (14): ACTG2, ADAMTS9, AGT, AGTR1, AGTR2, AHI1, ALG8, ALG9, ALMS1, ANKS6, ARL13B, ARL3, ARL6, ARMC9
Column: 10157_2025_2629_MOESM3_ESM.docx-5-ACE

Genes (14): B9D1, B9D2, BBIP1, BBS1, BBS10, BBS12, BBS2, BBS4, BBS5, BBS7, BBS9, BICC1, C2CD3, CPLANE1
Column: 10157_2025_2629_MOESM3_ESM.docx-5-ATXN10

Genes (14): CC2D2A, CCDC28B, CDC5L, CDKN1C, CENPF, CEP104, CEP120, CEP164, CEP290, CEP41, CEP83, CHD1L, CHD4, CHD7
Column: 10157_2025_2629_MOESM3_ESM.docx-5-C8orf37

Genes (14): CITED1, CRB2, CSPP1, DCDC2, DDX59, DNAJB11, DSTYK, DYNC2H1, DZIP1L, EP300, EVC, EVC2, EXOC4, EXOC8
Column: 10157_2025_2629_MOESM3_ESM.docx-5-CHRM3

Genes (14): FAN1, FGF20, FGFR1, FGFR2, FRAS1, FREM1, FREM2, GANAB, GATA3, GDF11, GDNF, GEN1, GFRA1, GLIS2
Column: 10157_2025_2629_MOESM3_ESM.docx-5-EYA1

Genes (14): GPC3, GREB1L, GREM1, GRIP1, HNF1B, HOXA13, HPRT1, HPSE2, HYLS1, IFT27, IFT43, IFT52, IFT57, INF2
Column: 10157_2025_2629_MOESM3_ESM.docx-5-GLIS3

Genes (14): ANOS1, IFT122, IFT140, IFT172, IFT80, IFT81, INPP5E, INTU, INVS, IQCB1, ITGA8, JAG1, KATNIP, KIAA0586
Column: 10157_2025_2629_MOESM3_ESM.docx-5-IFT74

Genes (14): KIF14, KIF7, LMX1B, LRIG2, LRP5, LZTFL1, MAPKBP1, MKKS, MKS1, MUC1, NEK1, NEK8, NOTCH2, NPHP1
Column: 10157_2025_2629_MOESM3_ESM.docx-5-KIAA0753

Genes (14): NPHP4, OFD1, PAX2, PAX8, PBX1, PDE6D, PIBF1, PKD1, PKD2, PKHD1, REN, RET, ROBO2, RPGRIP1L
Column: 10157_2025_2629_MOESM3_ESM.docx-5-NPHP3

Genes (14): SARS2, SCLT1, SDCCAG8, SEC61A1, SIX1, SIX2, SIX5, SLIT2, SON, SOX11, SOX17, SOX9, SPRY1, SRGAP1
Column: 10157_2025_2629_MOESM3_ESM.docx-5-SALL1

Genes (14): DYNLT2B, TBC1D32, TBX1, TBX18, TCTN1, TCTN2, TCTN3, TMEM107, TMEM138, TMEM216, TMEM231, TMEM237, TMEM67, TNXB
Column: 10157_2025_2629_MOESM3_ESM.docx-5-SUFU

Genes (14): DYNC2I1, DYNC2I2, TRIM32, TSC1, TSC2, TTC21B, TTC8, UMOD, UPK3A, VANGL2, WDPCP, WDR19, WDR35, WNT4
Column: 10157_2025_2629_MOESM3_ESM.docx-5-TRAF3IP1

Genes (19): ACTG2, ADAMTS9, AGT, AGTR1, AGTR2, AHI1, ALG8, ALG9, ALMS1, ANKS6, ARL13B, ARL3, ARL6, ARMC9, ATXN10, B9D1, B9D2, BBIP1, BBS1
Column: 10157_2025_2629_MOESM3_ESM.docx-6-ACE

Genes (19): BBS10, BBS12, BBS4, BBS5, BBS7, BBS9, BICC1, C2CD3, CC2D2A, CCDC28B, CDC5L, CDKN1C, CENPF, CEP104, CEP120, CEP41, CEP83, CFAP418, CPLANE1
Column: 10157_2025_2629_MOESM3_ESM.docx-6-BBS2

Genes (19): CEP290, CHD1L, CHD4, CHD7, CHRM3, CHRNA3, CITED1, CLCN5, CRB2, CSPP1, DCDC2, DDX59, DNAJB11, DSTYK, DYNC2H1, DYNC2LI1, DZIP1L, EP300, EVC
Column: 10157_2025_2629_MOESM3_ESM.docx-6-CEP164

Genes (19): EXOC4, EXOC8, EYA1, FAM149B1, FAN1, FGF20, FGFR1, FGFR2, FRAS1, FREM1, FREM2, GANAB, GATA3, GDF11, GDNF, GEN1, GFRA1, GLIS2, GLIS3
Column: 10157_2025_2629_MOESM3_ESM.docx-6-EVC2

Genes (19): GREB1L, GREM1, GRIP1, HNF1B, HOXA11, HOXA13, HPRT1, HPSE2, HYLS1, IFT122, IFT140, IFT27, IFT43, IFT52, IFT57, IFT74, IFT80, IFT81, INF2
Column: 10157_2025_2629_MOESM3_ESM.docx-6-GPC3

Genes (19): ANOS1, INPP5E, INTU, INVS, IQCB1, ITGA8, JAG1, KATNIP, KIAA0586, KIAA0753, KIF14, KIF7, LMX1B, LRIG2, LRP5, LZTFL1, MAFB, MAPKBP1, MKKS
Column: 10157_2025_2629_MOESM3_ESM.docx-6-IFT172

Genes (19): MUC1, NEK1, NEK8, NOTCH2, NPHP1, NPHP3, NPHP4, NRIP1, OCRL, OFD1, PAX2, PAX8, PBX1, PDE6D, PIBF1, PKD1, PKD2, PKHD1, REN
Column: 10157_2025_2629_MOESM3_ESM.docx-6-MKS1

Genes (19): ROBO2, RPGRIP1L, SALL1, SARS2, SCLT1, SDCCAG8, SEC61A1, SIX1, SIX2, SIX5, SLC20A1, SLIT2, SON, SOX11, SOX17, SOX9, SPRY1, SRGAP1, SUFU
Column: 10157_2025_2629_MOESM3_ESM.docx-6-RET

Genes (19): DYNLT2B, IFT54, TBX1, TBX18, TBX6, TCTN1, TCTN2, TCTN3, TMEM107, TMEM138, TMEM216, TMEM231, TMEM237, TMEM67, TNXB, TRIM32, TSC1, TSC2, TTC8
Column: 10157_2025_2629_MOESM3_ESM.docx-6-TBC1D32

Genes (12): DYNC2I1, DYNC2I2, UMOD, UPK3A, VANGL2, WDPCP, WDR19, WDR35, WNT4, WT1, XPNPEP3, ZNF423
Column: 10157_2025_2629_MOESM3_ESM.docx-6-TTC21B

Genes (15): ACTG2, AGT, AGTR1, AGTR2, AHI1, ALG8, ALG9, ALMS1, ANKS6, ARL13B, ARL3, ARL6, ARMC9, ATXN10, B9D1
Column: 10157_2025_2629_MOESM3_ESM.docx-7-ACE

Genes (15): BBIP1, BBS1, BBS10, BBS12, BBS2, BBS4, BBS5, BBS7, BBS9, BICC1, C2CD3, CC2D2A, CCDC28B, CPLANE1, ZNG1A
Column: 10157_2025_2629_MOESM3_ESM.docx-7-B9D2

Genes (15): CDKN1C, CENPF, CEP104, CEP120, CEP164, CEP290, CEP41, CEP83, CFAP418, CHD1L, CHD4, CHD7, CHRM3, CHRNA3, CLCN5
Column: 10157_2025_2629_MOESM3_ESM.docx-7-CDC5L

Genes (15): CSPP1, DCDC2, DDX59, DNAJB11, DSTYK, DYNC2H1, DYNC2LI1, DZIP1L, EP300, EVC, EVC2, EXOC4, EXOC8, EYA1, FAM149B1
Column: 10157_2025_2629_MOESM3_ESM.docx-7-CRB2

Genes (15): FGF20, FGFR1, FGFR2, FRAS1, FREM1, FREM2, GANAB, GATA3, GDF11, GDNF, GFRA1, GLIS2, GLIS3, GPC3, GREB1L
Column: 10157_2025_2629_MOESM3_ESM.docx-7-FAN1

Genes (15): HNF1B, HOXA11, HOXA13, HPRT1, HPSE2, HYLS1, IFT122, IFT27, IFT43, IFT52, IFT57, IFT74, IFT80, IFT81, INF2
Column: 10157_2025_2629_MOESM3_ESM.docx-7-GRIP1

Genes (15): ANOS1, IFT172, INPP5E, INTU, INVS, IQCB1, ITGA8, JAG1, KATNIP, KIAA0586, KIAA0753, KIF14, KIF7, LMOD1, LMX1B
Column: 10157_2025_2629_MOESM3_ESM.docx-7-IFT140

Genes (15): LRP5, LZTFL1, MAFB, MAPKBP1, MKKS, MKS1, MUC1, MYH11, MYL9, MYLK, NEK1, NEK8, NOTCH2, NPHP1, NPHP3
Column: 10157_2025_2629_MOESM3_ESM.docx-7-LRIG2

Genes (15): NRIP1, OCRL, OFD1, PAX2, PAX8, PBX1, PDE6D, PIBF1, PKD1, PKD2, PKHD1, REN, RET, ROBO2, RPGRIP1L
Column: 10157_2025_2629_MOESM3_ESM.docx-7-NPHP4

Genes (15): DYNLT2B, SARS2, SCLT1, SDCCAG8, SEC61A1, SIX1, SIX2, SIX5, SON, SOX17, SOX9, SUFU, TBX1, TBX18, TCTN1
Column: 10157_2025_2629_MOESM3_ESM.docx-7-SALL1

Genes (15): IFT54, TCTN3, TMEM107, TMEM138, TMEM216, TMEM231, TMEM237, TMEM67, TNXB, TOGARAM1, TRIM32, TSC1, TSC2, TTC21B, TTC8
Column: 10157_2025_2629_MOESM3_ESM.docx-7-TCTN2

Genes (11): DYNC2I1, DYNC2I2, UPK3A, VANGL2, WDPCP, WDR19, WDR35, WNT4, WT1, XPNPEP3, ZNF423
Column: 10157_2025_2629_MOESM3_ESM.docx-7-UMOD

Genes (15): ACTG2, AGT, AGTR1, AGTR2, AHI1, ALG8, ALG9, ALMS1, ANKS6, ARL13B, ARL3, ARL6, ARMC9, B9D1, B9D2
Column: 10157_2025_2629_MOESM3_ESM.docx-8-ACE

Genes (15): BBS1, BBS10, BBS12, BBS2, BBS4, BBS5, BBS7, BBS9, BICC1, C2CD3, CC2D2A, CCDC28B, CDKN1C, CPLANE1, ZNG1A
Column: 10157_2025_2629_MOESM3_ESM.docx-8-BBIP1

Genes (15): CEP104, CEP120, CEP164, CEP290, CEP41, CEP83, CFAP418, CHD4, CHD7, CHRM3, CHRNA3, CLCN5, CRB2, CSPP1, DCDC2
Column: 10157_2025_2629_MOESM3_ESM.docx-8-CENPF

Genes (15): DNAJB11, DSTYK, DYNC2H1, DYNC2LI1, DZIP1L, EP300, EVC, EVC2, EXOC4, EXOC8, EYA1, FAM149B1, FAN1, FGF20, FGFR1
Column: 10157_2025_2629_MOESM3_ESM.docx-8-DDX59

Genes (15): FRAS1, FREM1, FREM2, GANAB, GATA3, GDF11, GDNF, GFRA1, GLIS2, GLIS3, GPC3, GREB1L, GRIP1, HNF1B, HOXA11
Column: 10157_2025_2629_MOESM3_ESM.docx-8-FGFR2

Genes (15): HPRT1, HPSE2, HYLS1, IFT122, IFT140, IFT172, IFT27, IFT43, IFT52, IFT57, IFT74, IFT80, IFT81, INF2, INPP5E
Column: 10157_2025_2629_MOESM3_ESM.docx-8-HOXA13

Genes (15): ANOS1, INVS, IQCB1, ITGA8, JAG1, KATNIP, KIAA0586, KIAA0753, KIF14, KIF7, LMOD1, LMX1B, LRIG2, LRP5, LZTFL1
Column: 10157_2025_2629_MOESM3_ESM.docx-8-INTU

Genes (15): MAPKBP1, MKKS, MKS1, MUC1, MYH11, MYL9, MYLK, NEK1, NEK8, NOTCH2, NPHP1, NPHP3, NPHP4, NRIP1, OCRL
Column: 10157_2025_2629_MOESM3_ESM.docx-8-MAFB

Genes (15): PAX2, PAX8, PBX1, PDE6D, PIBF1, PKD1, PKD2, PKHD1, REN, RET, ROBO2, RPGRIP1L, SALL1, SARS2, SCLT1
Column: 10157_2025_2629_MOESM3_ESM.docx-8-OFD1

Genes (15): DYNLT2B, SEC61A1, SIX1, SIX2, SIX5, SOX17, SOX9, SUFU, TBX1, TBX18, TCTN1, TCTN2, TCTN3, TMEM107, TMEM67
Column: 10157_2025_2629_MOESM3_ESM.docx-8-SDCCAG8

Genes (15): IFT54, TMEM216, TMEM218, TMEM231, TMEM237, TNXB, TOGARAM1, TRIM32, TSC1, TSC2, TTC21B, TTC8, TXNDC15, UMOD, UPK3A
Column: 10157_2025_2629_MOESM3_ESM.docx-8-TMEM138

Genes (9): DYNC2I1, DYNC2I2, WDPCP, WDR19, WDR35, WNT4, WT1, XPNPEP3, ZNF423
Column: 10157_2025_2629_MOESM3_ESM.docx-8-VANGL2

Genes (17): ACTG2, AGT, AGTR1, AGTR2, AHI1, ALG5, ALG8, ALG9, ALMS1, ANKS6, ANOS1, ARL13B, ARL3, ARL6, ARMC9, B9D1, B9D2
Column: 10157_2025_2629_MOESM3_ESM.docx-9-ACE

Genes (17): BBS1, BBS10, BBS12, BBS2, BBS4, BBS5, BBS7, BBS9, BICC1, C2CD3, CC2D2A, CCDC28B, CDKN1C, CENPF, CFAP418, CPLANE1, ZNG1A
Column: 10157_2025_2629_MOESM3_ESM.docx-9-BBIP1

Genes (17): CEP104, CEP120, CEP164, CEP290, CEP83, CHD4, CHD7, CHRM3, CHRNA3, CLCN5, CRB2, CSPP1, DACT1, DCDC2, DDX59, DNAJB11, DSTYK
Column: 10157_2025_2629_MOESM3_ESM.docx-9-CEP41

Genes (17): DYNC2LI1, DZIP1L, EP300, EVC, EVC2, EXOC4, EXOC8, EYA1, FAM149B1, FAN1, FGF20, FGFR1, FGFR2, FRAS1, FREM1, FREM2, GANAB
Column: 10157_2025_2629_MOESM3_ESM.docx-9-DYNC2H1

Genes (17): GDF11, GDNF, GFRA1, GLIS2, GPC3, GREB1L, GRIP1, HNF1B, HOXA11, HOXA13, HPRT1, HPSE2, HYLS1, IFT27, IFT43, IFT52, INF2
Column: 10157_2025_2629_MOESM3_ESM.docx-9-GATA3

Genes (17): IFT122, IFT140, IFT172, IFT74, IFT80, IFT81, INPP5E, INTU, INVS, IQCB1, ITGA8, JAG1, KATNIP, KIAA0586, KIAA0753, KIF14, KIF7
Column: 10157_2025_2629_MOESM3_ESM.docx-9-IFT57

Genes (17): LMX1B, LRIG2, LRP5, LZTFL1, MAFB, MAPKBP1, MKKS, MKS1, MUC1, MYH11, MYL9, MYLK, NEK1, NEK8, NOTCH2, NPHP1, NPHP3
Column: 10157_2025_2629_MOESM3_ESM.docx-9-LMOD1

Genes (17): NRIP1, OCRL, OFD1, PAX2, PAX8, PBX1, PDE6D, PIBF1, PKD1, PKD2, PKHD1, REN, RET, ROBO1, ROBO2, RPGRIP1L, SALL1
Column: 10157_2025_2629_MOESM3_ESM.docx-9-NPHP4

Genes (17): DYNLT2B, SCLT1, SDCCAG8, SEC61A1, SIX1, SIX2, SIX5, SOX17, SUFU, TBX1, TBX18, TCTN1, TCTN2, TCTN3, TMEM107, TMEM138, TMEM67
Column: 10157_2025_2629_MOESM3_ESM.docx-9-SARS2

Genes (17): IFT54, TMEM218, TMEM231, TMEM237, TNXB, TOGARAM1, TRIM32, TSC1, TSC2, TTC21B, TTC8, TXNDC15, UMOD, UPK3A, VANGL2, WDPCP, WDR19
Column: 10157_2025_2629_MOESM3_ESM.docx-9-TMEM216

Genes (6): DYNC2I1, WDR35, WNT4, WT1, XPNPEP3, ZNF423
Column: 10157_2025_2629_MOESM3_ESM.docx-9-WDR34

Paper: PMC12125067
